Paper: PMC11631769 (part 2 of 7)
Gene lists read by software from the paper's tables and supplementary files (Rummagene). Names were converted to human gene symbols, whatever the organism studied; row order is not kept.

Column: 41588_2024_1999_MOESM4_ESM.xlsx-Suppl_Table_5-P9D_any-Unnamed_3
Genes (227): ETV6 C12orf57 POLR2A BACC1 CCSER1 COL24A1 HNRNPLL FOS ZFP36L1 YBX3 CDH9 S100A6 DPYSL2 LGALS9 PITPNA PEAK1 AKT3 COBLL1 PARP8 LHFPL6 PER1 IFT20 NFKB1 YWHAE CAVIN1 AUTS2 ADIPOR2 TSC22D3 CCND2 MPRIP STRAP NCOA3 AP2B1 PFN1 WSB1 WWOX FHIT KDM6B S100Z SUPT6H TTC19 FUT8 RHOB GABARAP CALHM6 GUK1 KDM5A TBC1D9 SPECC1 EIF4A1 RNF168 EMP1 RNASEK MGST1 MAPK8 ARRB2 INHBA MRPL51 UQCRH CREB5 HLA-A CD69 UCP2 CD9 M6PR ZEB2 YPEL5 CHRM3 CD83 PTPN6 MAP2K3 ABCA1 SEMA4A CLEC2B SSH2 NFKBIA AEBP2 B3GNT5 CTBP2 NLK SPINK2 RELB PLAC8 ZNF804A NF1 PLEKHA5 ASAP2 RFX2 PDGFC ACACA ETNK1 ZZEF1 MAN1A1 KLF2 COPS3 WNK1 WBP11 FAM169A KRAS PSMB3 CALN1 FOXO3 CD81 EIF5A PAFAH1B1 DOCK1 CHST11 IGFBP7 TSC22D1 USP22 KANSL1L SLC2A5 SERPINE1 VPS53 NR4A3 NUFIP2 PTEN ERC1 AIF1 CDK12 ATF7IP EGR1 FYN NEGR1 CYTIP H2AJ RPL23 SPATS2L UBB PHB2 STAG2 MS4A4E DSTN ARHGAP5 H1-3 PSMB6 VAMP2 ARHGDIB DDX52 NAA38 ZNF704 TUBA1A BICC1 ZSWIM7 AATF C1orf21 CRK RNF24 SPON1 TPI1 ATF3 ARHGAP32 NEDD4L NKAIN2 RPL23A CALCRL RABEP1 PYCARD ZNF440 SMG6 ANGPT1 DERA CTDNEP1 RPL26 NCOR1 TAF15 BCAT1 NDUFA9 GGNBP2 ACADVL HLA-DQA1 MTSS1 CRHBP GALNTL6 TUBB6 FADS1 PIK3R5 MAP2K4 MED1 RPL19 BASP1 STX8 NCOA7 CAST JUN CRIP1 CACNB4 LDHB GAPDH RGCC MSI2 LMBR1 ARL15 LSAMP KCNQ5 NDEL1 GAS7 SPATA6 ARMH1 SESTD1 FBXL20 ETFRF1 ABR CCL3 ABCD3 ZNF207 TRAPPC1 EXOC6B CWC25 SRPK2 ITGAE MLF2 ZNF292 SLC2A3 JUNB C1QBP CYTH3 TBC1D4 SAMHD1 SPAG7 AGAP1 LRBA RAPGEF2 PTPRM EPB41L2 SELENOP RAB34

Column: 41588_2024_1999_MOESM4_ESM.xlsx-Suppl_Table_5-HIAML47-Unnamed_3
Genes (1520): VPS4B CNOT2 SREK1 ZKSCAN8 PSME2 LSM12 TUBB6 CEBPD MEF2A DDHD1 RPL23 ALPK1 MNAT1 SERPING1 NUFIP2 DOCK5 ZBTB11 AKR1C3 BACH1 SMC2 CCSER1 NLK ARHGDIA YES1 LSM7 NOL7 FRY PA2G4 PTMS SCAF4 MDM4 SPNS3 SOCS3 UBE2Q2 PLP2 IMPDH2 FOSL2 APEX1 PROM1 PRKCB GABARAPL2 HSH2D GCC2 TNFRSF14 YPEL3 CD99 UBE2W EHBP1 GADD45B AKIRIN1 TAF4B TASP1 DST NAA15 NUCKS1 GAPDH SPINK2 VPS13A STAT4 PHB1 ITPRIPL2 RBKS USP3 TNFAIP3 FBN2 PLAC8 CYTIP ARL6IP4 LARP4B RNASEK ETFB DAZAP2 RPS25 SLCO3A1 SKIL MAML2 NPR3 NDUFV1 ARID5A PELI1 PSME1 ANAPC11 ZNF141 NFAT5 RUNX2 SSB GGCT PBX1 CD44 TAX1BP1 AFF4 ERP44 MBOAT7 NDUFB1 GALNT7 HEBP2 FBXL5 CREB5 COX6C NFKBIZ YRDC FAM193A PRKACB RRM1 SYNJ2 ABCD3 LYSMD2 ZNF655 XAF1 GAB2 KRAS PAN3 NOP53 MCU PSTPIP2 MACO1 STAT5A BLTP3B RAB11FIP1 BAG2 ARFGEF1 MAP1LC3B IMMP2L MECOM STAT3 ARHGDIB NREP KDM6A CPPED1 STAT2 CFH KLF2 MBOAT2 RPS27L TSC22D3 SNTB1 KMT2A GCSAML FAM171A1 CHEK1 LEPROTL1 NOS1AP H2AJ ZEB1 PTGS2 B2M GPI ASAH1 CLN8 KCNQ5 CSNK1G3 NFATC1 ATP5F1B NUDCD2 USP42 VIRMA UBC DNAJB6 RIMKLB ATP5PB GNAI1 COTL1 CDK14 ARLN ETF1 PRH1 SAMD9L ATP10A RRP12 FAM13B GMPR BAG4 TRMT112 IFI44 PHF20 LMNA HIP1 GYPC GNAI2 RSBN1L DAD1 USP9Y STRAP PPM1H FOS MACF1 PLEKHA5 BST2 ECH1 BIRC3 CREBRF TACC3 IGF2BP2 LARS1 UTRN EFR3A ADGRE5 RPL36A N4BP2 INPP4B RAP1B OSGIN2 FIS1 TNKS HIPK1 CD38 HES1 RFLNB ESYT2 BRD2 PTBP2 GSTO1 NSMAF RPL21 PHTF2 SETBP1 PPIG SMC3 HMGN2 HIVEP1 GPHN CFLAR MRPL51 PSPC1 ZBTB20 TRAPPC5 NEK7 ABTB3 AP2M1 PLCB1 ZEB2 ANXA5 IRF1 EMP1 DENND1B DRAP1 PIWIL4 KMT5B NFATC2 SRSF4 MLEC AVP PDZD2 RBM12B ATP6V1A PTPN22 LMO2 WIPF1 MAPRE2 ABHD17B SPINT2 GLIS3 INTS6L SESTD1 RIPK2 KDM2A CELF1 ELANE PGD CFD NF1 TRAPPC10 CAMK1D HLA-F RHEB KCTD9 MICU2 DDAH2 FXR1 GPBP1 B4GALT1 CNTNAP2 WARS2 ZC3H12C GBP5 KDM5A NKG7 CHD7 ACTN4 H2AZ2 SESN1 ARIH1 GATAD2B ZFX MRE11 CYTL1 NDUFA12 CTNND1 ARL4C UBR4 HOMER1 MAPK14 YY1AP1 IFITM1 CCND2 TM9SF3 RAB32 MYLIP MYEF2 DCTPP1 FGF10 LPCAT3 WDR26 ATP5F1D S100A4 USP9X C1orf21 ARHGAP30 SPOCK3 MAPK8 ATOSA FZD3 YWHAZ MT-CO2 TLE4 SRI TSTD1 HSPB1 OSTC PHLPP1 NUP88 CCT8 PARP1 VAMP8 FBXO28 ZNF516 MTRF1L MIER1 RNF144A OSER1 RAB27B GUCY1B1 TOMM7 CHRM3 NDUFB10 TPRKB STON2 H2AC6 STMN1 SHLD2 MLLT3 ATP8B4 SLC12A6 ZNF292 JUN UBE2E1 TMEM65 RPL8 SESN3 FUBP1 TPR GBP4 GTF3A RAB2A THRB ZNF124 SPATA13 LY75 DNMBP AGTPBP1 REV3L BARD1 NDUFB9 CAVIN2 FAM107B CD52 MAPK1IP1L TREM1 MCUB GBP1 MARCHF6 SPTAN1 PRPF38B SARAF CCNI OPTN MBD5 TRAM1 ASH1L SNX16 UBTF SLC30A7 RNF139 IL1B METTL16 TUBA1B SCAI HELLS HCST SRM DYNLT5 STIM2 DNM3 ZNF3 IRGQ GNG11 MCTP2 IQGAP2 PARP11 PCM1 COX4I1 ANKRD28 C6orf62 FLT3 LYL1 CYRIB SENP5 GSTK1 RGS1 TMEM230 GNG2 RBX1 IL1RAP ISG15 EIF1AX COG5 DAPP1 PIP4K2A DNAJC1 UXT CSTPP1 EPC2 ANKHD1 MOB1A DENND3 SAV1 TYROBP ZNF804A TUFM SLC24A3 SLC7A2 MPO OGA AZIN1 LGALS1 RPS8 PRP4K NDUFAF2 TAF2 VPS36 CD74 TPI1 TTC19 NUMB PUF60 EIF4A2 IFITM3 ARHGEF12 THUMPD1 RCSD1 KANSL1 PABPC1 TEX10 DBI MBNL1 WDR83OS RCOR1 TNFSF10 LCORL SOX4 RPL6 BTBD9 RGCC RAN AKT3 FTL ATP5IF1 CSNK1D ANKRD11 TOX KHDRBS2 PPP2CA SRGN BCL3 CENPK PRIM1 CYTH1 DDB2 SPOPL LCP2 ZCRB1 HLA-B RAB11FIP2 LSM4 PLAGL1 PTK2 CD164 OSBPL9 FOXN2 FNTA ZNF254 TALDO1 ELAPOR2 NCK1 DERA RPL41 NDUFAF3 PSIP1 SSBP2 DDX39B COX6B1 MTDH SMC5 PGM2L1 TOM1 ARHGAP25 CDC73 LPIN2 ATP5MJ TTC28 RIPOR2 SRP9 SAMD8 TFPI MRPL11 SCFD1 HOXB3 FCHSD2 BEX3 MFSD12 AKR1A1 CHKA ZSWIM6 PRDX3 NME1 HOOK3 JAK3 UBASH3B AFTPH USP16 TYMS CIBAR1 TAOK3 PDE1C RAB13 PPP1R14B PPP4R2 SMIM24 PRKCE HLA-DQB1 GNPTAB FOXP2 COL4A5 WASHC5 MAP7 STAT1 BMAL2 MED12L PHTF1 FAM177A1 CNBP LRRFIP1 SNX2 WDFY2 PYGL MGRN1 ELOVL5 VCL KDM5B SP110 CALR MRPS35 ASPH RANBP9 PSMC5 SCRN1 CMTM3 STOM ITPR1 INSIG1 PICALM GMFG REX1BD EREG RAB14 BRK1 HIVEP3 RGS18 ZBTB7A ATP2B4 NDFIP1 MYH9 TAOK1 CEP85L CD58 HLA-DRA SERPINE1 SPAG1 LPP ZBTB21 MYADM KDELR1 LRMDA TRA2A YEATS4 ZFP36L1 KIFAP3 MICU1 CLASP1 SLC25A26 PSMB8 TLN1 HEATR5B LRRK1 NAA50 SENP7 ARPC1B ATAD5 RPL7 IGF2BP3 PLEKHA2 JMJD1C STIM1 STARD9 TTLL7 DUT TRIM22 SCMH1 SDCCAG8 PRKD3 CLEC11A TRAPPC8 FLNA FNBP4 HNRNPA3 METRNL ZFAND3 ABCF1 NR3C1 CCDC88A CDK4 HIPK3 ELL2 UPF3B CD2AP CCND3 MARCHF3 TRIM24 RALA MYCT1 MT-CO3 LRRFIP2 WBP11 TBC1D15 UQCRH CLTB DOCK10 BMP2K STAU1 BMPR2 ZRANB1 ESD IGLL1 PSMB10 DAPK1 NKAIN2 AKAP10 PPP2R2D KPNA2 RYR3 ARL4A ATP13A3 PRRC2B S100A11 RFX2 STK38L CYP51A1 CDC27 RNF216 AMOTL1 OXR1 RB1 RPS4X PUM1 RELB CACUL1 PHACTR2 MAP3K5 SAFB DOP1A CIITA LEPROT FAR1 ABCA1 LAT2 AGFG1 PRKAR2B ID1 WASL EZR JARID2 PPP6R2 PPP1CB CMPK2 MIA2 TENT2 CST3 ITGA5 CALN1 ANP32B HACD1 GOLPH3 HELB CHPT1 SLC25A37 CENPP RAB1A TBC1D22B RRAS2 CSPP1 KCNMB4 PCSK5 RPL36AL IL6ST CEP95 DGKD MT2A MAP3K8 MAMDC2 AR FKBP4 GPSM2 BPNT2 CCDC6 RAC2 YTHDF3 SBF2 LDHB RIC1 ENAH HMGN5 ANAPC16 CBLB HLA-DRB1 EWSR1 EIF5 NBAS PELI2 GTF2E2 PCLAF MGST1 TARDBP PRKCH HSF2 PPP2R2A FAM133B MT-ND3 SLC75A1 WRN SVIL RTRAF ARID2 SECISBP2 PRR13 PPP3R1 SLC7A1 MMS22L ARHGEF18 NXT1 CTBP2 PAPSS1 RUNX3 GOLGA7 AHR ELMO1 CREBBP SOD2 ILRUN ATP6V1H RPL18A CRACD C8orf76 GATAD2A RESF1 IDS DSC2 UBA6 DNAJA1 IQCB1 IQGAP1 MYL12B TAFA2 ADIPOR2 WARS1 UBR2 HOXA9 PPP2CB LRBA SEPTIN6 KLRG1 CXCL8 LMTK2 ZMYM2 NFATC3 MGMT HIPK2 MIS18BP1 UBXN7 TESPA1 EMSY LSP1 SCML4 ARHGEF3 SPARC PIK3CB ARL2 BOD1L1 KLHL18 STOML2 ATP6V0B SPCS2 POLR3GL SLC8A3 MRTFA VCPIP1 FAM162A UBE2S TMEM41B NEK1 ABCB7 DCP2 GOLGA8B PMM2 COX5B NSD3 GNA12 BTG1 LBR C12orf75 BIRC2 RAB11A MBOAT1 PARP8 GNG5 RXFP1 SNCA GABARAPL1 MT-CO1 BACC1 S100A6 PLA2G4A IGF2R GPC6 RFTN1 SDCBP SLC2A3 HSP90AB1 ATP11A CD302 ATF3 HLA-A BCAT1 RHOBTB3 ANGPT1 KMT2C RPS12 PRKG2 STK4 PPP1R9A IFI44L MLF1 PIAS1 PTPN12 EEF1D RPL30 MT-ND4 CTNNB1 HS2ST1 PHB2 PRTN3 HLA-DRB5 MAN1A2 USP47 PSMD12 BZW1 PGRMC1 GTF2B ELOVL7 NFKB1 PRKG1 CASD1 FLOT1 ETV6 TMX4 ABL1 ARMH1 IL3RA POLR1F RC3H1 CA2 UBXN2B SH3BGRL GPC5 PDS5A GCH1 RPS17 HSPD1 MCM7 LSM5 ATP5F1A ARL8B HELZ TUBB VIM KLHDC2 FRMD4B AIF1 DNAJC9 TRRAP NRIP1 B3GNT2 NPW IFI16 ATP5MK EVI5 SINHCAF EAF2 COPS2 ITPR2 TAP1 SELL RABEP1 RAD51AP1 STMP1 MDH1 CRHBP USP53 MARK4 IL2RG RALY BACH2 SLC9D1 CYBA MLF2 RBM3 TAF1B TSC22D2 ACSM1 SF3B6 SWAP70 AZU1 CLASP2 TUBA1A IMPA1 ZMYND8 UVRAG SQSTM1 CCDC85B RSRC2 WNK1 PPP3CA OPA1 FOXO1 ELF1 MAPKAPK2 TMSB10 PDAP1 HGSNAT TRIP12 PCMTD1 MYCBP2 PALS1 TMEM64 KLF7 IFIT3 SELENOH NASP NT5C2 RB1CC1 ABCC1 FOXN3 CHD1 ATP5MC1 EXOC2 EIF4G3 DDX21 ARL17B ELF2 ELK3 NLGN1 KLHL6 PTPN7 PARP9 ADGRG6 LATS2 RANBP17 SEC14L1 TRIB1 HMGN3 MPP7 IL18 ERP29 MCL1 GSE1 RELL1 DIAPH3 PAWR RBM25 STK17A PTMA RYK PSMB9 OAZ1 SPIRE1 NBN CHD4 CPEB4 ACVR2A DCTN2 UBE2E3 CALCRL ERC1 ADAM28 CD63 COP1 BIN3 RBM6 PLXDC2 HLA-C PPP1R12B RDX SUPT3H NIPBL LRP1B CPSF6 ABCB1 SH3RF1 SVIP CRADD BSPRY ULK4 PHC2 SMURF1 CD96 TTC39C STRN3 PUM2 MED13L FAM169A DNAJC7 EEIG2 ELOC LAMTOR1 GLS ABI2 ZNRF1 GTF3C6 EPB41 RPS14 SREBF2 SNX9 RNF169 H3-3B VAMP5 ZBTB16 WSB2 TMEM258 USP37 TRPS1 TRIM38 ERH LRCH1 WWP1 UBE2E2 PAM SRSF3 SERPINB1 ZNF706 CENPH CALCOCO2 PIK3CA SETD2 MACROH2A1 TMEM165 IGF1R HLA-E ZFYVE9 FHIT RBMX TNS3 DYTN RGS10 IP6K1 SUCLG1 CAMLG ZBTB44 SAMSN1 C12orf57 DYRK3 MED30 TCF25 BORCS5 DCTN4 FREM1 RSU1 KIAA1958 ITM2C ZFAND6 ICAM3 PNN DOCK8 TRIM33 ADNP FXYD5 UBXN1 ZNF521 GLO1 KAT6A BTD SGK3 HEBP1 CCNG1 KLF12 DUSP22 TBL1X ARPC5 GPATCH11 PTPN6 FBXO11 TIMP2 PTS NFIL3 SYPL1 PDE4D ARHGAP5 RAB22A CLIC2 FGFR1OP2 SPAG9 ACSM3 MAP4K3 DNAJC21 FBXO4 HLA-DPA1 IDH2 DUSP10 HERC1 MRPL16 FIG4 ADNP2 SAMD9 ARMCX3 PPP1R10 CENPU ATP5PD SH3BGRL3 NPM1 MTURN M6PR ITM2B SPRED2 EID1 ENTPD4 PLSCR1 KIF13A HTATSF1 SIPA1L1 TAF15 DEK JDP2 WDFY1 CDC5L RASGEF1B DACH1 MED14 CDC42BPA AP3S1 STUB1 SERPINB6 OXCT1 STXBP5 IGFBP7 TRAF4 SOD1 SGK1 RNH1 KDM6B IST1 ZNF33A CASP4 ZNF644 CERS6 MRPS34 LDHA ADAM17 FBL BEX1 PLD1 ANKRD33B COX7C YBX3 CDC14A SERTAD1 SLC38A1 UBAP1 PSMB5 MT-ND4L MGAT5 DOCK11 CEBPB RPS20 KIF13B MTMR9 RBPMS PTPN2 VAV3 MEIS1 MBNL2 ASAP1 EMILIN2 DNMT1 BIRC6 ZBTB8A PIK3AP1 INO80 RBBP7 PLCL2 FHL1 NCOA3 MAP3K1 TMSB4X AMBRA1 RPLP1 KPNA4 ATP1B1 ATP5PO PCBP1 USP32 OAF UBR5 UBE3A MTF2 PARK7 UROD HLA-DMB ZBTB10 PFDN5 CARD11 RBMS2 HEMGN RPS29 ACTR3 FBXO34 GBP2 CAPZA1 SYAP1 PCDH9 ARK2N EXOC6 ZNF800 MDK NGLY1 CAT SUMF1 PTPRE KLF6 ATXN1 XPO7 SUSD1 WASHC4 SRPK1 RANBP1 ARPC1A PTGER4 NFIA TSC22D1 TACC1 THUMPD2 MEF2C TIGAR VPS37A TOR1AIP2 DIAPH1 CNOT10 VAPA ATF7IP VPS13C MAP3K20 TSPO NSA2 ST8SIA6 CUL5 VPS13B USP34 CD34 TMEM59 H2AZ1 NFKBIA RBMS1 CTDSPL HMGB1 SPRY1 TCF4 MARK3 EPSTI1 CCNB1IP1 BEX2 SIK3 ZFP36 CCDC91 NDUFB8 STX11 KIT SPTBN1 NCOA7 EEF1G IARS2 METTL5 LACTB SUSD6 DPYSL3 XPO4 TMEM70 ERG LYZ PPFIBP1 CORO1C PURA CITED4 KLF9 NUP153 MTSS1 RAD51B ANXA1 BANF1 SAT1 LDLR LRRC8B SMARCA2 ARFGEF2 GMDS CCDC171 PDE7A NUDT3 LITAF CABLES1 PKM TPD52 SMAD2 MT-ATP8 GTPBP4 BAALC TPM4 CDKAL1 CLIC1 CASP8 CD109 IFITM2 MALT1 PCNA CORO1A PHC3 HLA-DQA1 PLEKHO1 NETO2 FAM91A1 MAP4K4 ETNK1 MSL2 TM7SF3 RABGEF1 IFI6 PHACTR1 HLA-DMA ARL6IP5 ZMAT2 PPIP5K2 GSTP1 STK10 RNF145 PDE3B LYRM4 COXFA4 GALNT3 RNF149 PBX3 VPS28 SIAH1 FBXL20 CCT3 COL24A1 AEBP2 ARHGAP15 MAP2K4 ZHX1 UIMC1 ANP32A CARMIL1 BTG2 KDM4B FOXO3 MCM5 AHNAK HLA-DPB1 RGS2 LUC7L JAK2 AGO2 PRKX HOPX CD81 S100A10 LAPTM4B USP10 CDYL MPP1 BTG3 CKS1B ARAP2 NDEL1 GAS7 EGFL7 DDIT4 UBAP2 AP2S1 BRIP1 CTNNBL1 RUNX1 ALDH1A1 CCL3 PHF20L1 GLIPR1 NLRC5 CDK2AP1 VAT1 TNFAIP8 HMGB2 MMRN1 EGR1 DPYD KHDRBS3 RHBDD2 MNDA E2F3 PPIL3 DIP2B CEP43 NEDD8 PHF14 EIF3H ABI1 SNRPN PLCB4 CRIP1 RPS6KC1 HMGA2 DGUOK CLEC2B SNRPD2 EBPL CMAS CPNE8 CLINT1 ASB3 ZFP36L2 PEAK1 JUNB L3MBTL4 UBE2L6 FNIP2 RALGPS2 LYN DNAJC2 PPP2R5E ATXN7L3B CYSLTR2 TAB2 ZNF385D IER3 GNL1 IFNAR2 DSTYK HSP90B1 PGLS MCM4 HMBOX1 ZNF451 MYL12A FBXO33 INTS6 PSMA6 RSRP1 CSNK1A1 ATP2C1 NRF1 BHLHE40 LIMS1 NEDD9 SENP6 FNDC3B CD84 GBE1 CDK6 PSMB3 PLOD2 EIF4B SNRPA OCIAD2 PRDX1 POU2F1 LIN7A ANXA2 IFIH1 CNST DPPA4 COMT ENY2 CASP2 GATAD1 LDLRAD4 F13A1 CCDC50 SEH1L SYT1 FTH1 RASA1 PDE4B HLX CSNK1G1 CTNNA1

Column: 41588_2024_1999_MOESM4_ESM.xlsx-Suppl_Table_5-D1922-Unnamed_3
Genes (1422): RAPGEF6 TIMP1 PSTPIP2 KCNN2 ST6GALNAC3 BRWD1 ATP5F1B ITFG1 RAB9A NDUFS4 ELL2 CST3 TGIF2 VSIR KGD4 TPD52 PLCL1 HOOK3 IER2 RPS12 ZNF438 MT-CO1 RUFY3 LAMP2 TMEM71 ATP5MG LGALS2 SOCS6 FGR RTF2 CTSD CCDC186 ATP6V1B2 OTULINL ATP5MK CSF3R PREX1 FKBP1A CBFA2T3 CCDC88A IMP4 MSI2 SIGLEC6 LGALS1 KLHL29 PLK3 NBN SP100 MAN2A1 COX6A1 GGCT CLSTN2 CDKN2A DSTN TBCA USP6NL MTIF3 PPP1CA ATP8B4 LYZ PLXDC2 IDH3B NFE2L2 UQCRQ HGSNAT APLF ADAM28 RNF13 HMGN1 VPS13A EMP3 AHCYL1 SIRPA SERPINI2 FHL1 NNT ABHD12 LHFPL6 ST8SIA6 CD52 GPS1 KCTD5 RPS4X ZDHHC20 MYL6 UST SNX8 S100A13 EIF3E RPL35A FCER1A SLC25A20 SH2D4A RPL7A GLUL PEX2 PSD3 RPL10 RPS3 EIF4G3 TIMM9 COPS9 PDE7A DNAAF9 PIK3CB RNF19A SLC7A5 RHOB EAF2 RNF166 GCLC ITCH TXLNA CYBB NDUFAF2 FSCN1 ZNF267 CYTIP SIRPB1 MNDA MT-CO3 BCAT1 PABPC4 RPL38 ANKHD1 RPL24 RNPS1 KIF13B VPS13C FAM135A CTSH HSPA9 HSPBAP1 TRIM36 NDUFB4 ATP5MC2 EPB41L3 COA8 TMEM256 CLTA COX8A MYO18A ARID2 RHOA NCF1 WDR41 DHX36 PDXK TMEM167A POLG2 CFLAR WDR49 ZNF3 FOXP1 OXSR1 FIS1 SOD2 SPIDR ENPP2 CD302 EMP2 RPL19 RCSD1 PTGER2 RNF185 ZNF503 RPL26L1 RBCK1 FTH1 ZNF337 SERINC3 ARHGAP15 RPS3A BAZ2B SLC22A15 PHF2 HLA-DPB1 CSNK1A1 HEXB PPP1R15B PER1 OS9 ATP5MC3 MARCHF3 ARSB DAPP1 PLD3 TRAF1 FCGR2B SUMO3 CATSPERG WHAMM TAB2 RPS21 PARP14 ARHGDIA PHACTR2 RPS14 PAXBP1 PMM2 CTSS ALDH2 YBX1 RRAGB JMJD1C PDE3B NDUFS5 ARL5B TTC33 MAP1LC3B CFD ADARB1 G0S2 JUN C1QC S100A12 CPD UBASH3B IPCEF1 RPL21 ITGA4 IRS2 UBALD2 PCBP3 OSGIN2 FAM53C ZNF431 MT1E TCOF1 FAM174B PHACTR1 CUL2 NRP1 EEF1B2 BBX TSTD1 STK4 CD44 RPRD1B IER5L UQCRB NCALD PLCL2 TPM1 EIF4B CANX PKNOX1 NAE1 ZSWIM6 SLC37A1 MCOLN2 MYLIP TRAF6 SP140 RBM34 ABCA1 APOBEC3A PLCG2 VDAC1 HLA-DRA RPL13 LYN SIGLEC10 RPS27 REEP5 SMIM14 GCH1 FNIP1 IFI27 MT-ATP8 MCMBP TERF2 TERF2IP OFD1 TSNARE1 CYLD ZNF43 GLS AFF3 SCAF4 STIM2 RIN2 CAPN15 ST6GAL1 MT2A SON IFI16 ZNF766 TOP1 PPP1CB RPS26 MYADM FGL2 CHD7 ARL2BP UBE2B ZNF91 SPOPL TALDO1 CD36 AZU1 KCNQ5 PTK2B ASXL1 EVL DCAF7 UBE2D2 CD9 SPINT2 ONECUT2 RALY GPR132 TBC1D9 DENND1B PCM1 MRPL34 SAMD9 CCNL1 CDC123 TYROBP PAK1 ITSN1 ZRANB1 CTSA PGAM1 SEMA4A H2BC18 CERT1 COX4I1 RPL27A RPL29 NR3C1 FUS BIRC3 NFKBIZ NDUFS6 DIAPH1 LRRC23 H1-2 RSL1D1 RPS23 SLC25A37 H2AC19 XYLT1 RAB29 ABLIM3 IFNAR1 TMX4 CREB5 HINT1 CBFA2T2 PICALM HSPH1 PTPN1 SAE1 MARCHF1 TGFB1 INPP5D ANKRD44 TARBP1 LPL SPN PACSIN2 FTCDNL1 ARPP19 ADAMTS2 GOLPH3 ZNFX1 MDM4 TMED9 NAA20 NF1 AGPAT4 ATP6V0D2 NFAT5 LPP PTPRA TPT1 HEXA DPM1 SAP30 CPM AP1S3 TMEM154 DNAJC15 PCBD1 RPL9 ARCN1 FLT3 LONRF1 SCAPER DENND4A BCL2A1 CDK16 EHBP1L1 YWHAZ RPS11 LARP1 BACH1 AIF1 SPAG1 FTL UPF1 LDLRAD4 GZF1 RPL17 CD70 RGS2 MMP24OS HLA-DPA1 USP53 ZNF281 AP1G1 NPM1 KLF12 RPS8 SPATS2L PPP1R10 SKAP2 ADD3 RNF11 CHD9 COMMD5 C2orf76 DPYD ZC3H3 TPD52L2 GPI VAV3 ERGIC3 AREG C9orf72 CLEC10A CENPT RPS27L RORB VASP COX6B1 STK17B ZNRF2 ZNF706 IFITM3 RPL7 CAMK1D MX2 WWOX JUND UGCG ANKRD36 RPL37 COX7B WWP2 CMIP CD86 LNPEP NUDT5 RAE1 CTNNA1 FAR1 RPS5 NFKB1 SOD1 DMXL2 RPL18A LMO4 FBXO11 ZBTB16 CCT5 NHP2 HRH2 PANK2 APBB1IP PRDX2 CCDC91 FCER2 COMMD6 PSMF1 DCTN4 HSPA1A TP53BP2 IQCB1 DOCK5 NFIL3 H3C12 PNN USP14 MPPED2 RPS27A RFTN1 THOC1 RBM25 CGAS MDM2 CCSAP CREBRF GRAMD2B PHF20L1 PDE4DIP TEX14 TUBA1A PTGIR N4BP1 CRLS1 NIBAN1 COX7A2 NRIP1 USP16 PSMA2 CROCC UBA52 B2M RPS7 ZCCHC10 CD38 RPS18 NFATC1 SRRM2 BICRAL CSGALNACT1 HNRNPA2B1 CITED2 NPIPB5 EEF1G BDP1 MT-CYB RNF24 THBD MAPRE1 CHSY3 IGSF6 ADAM19 IFNGR2 TIMM17A IRF1 HSP90AA1 RCAN1 SERPINA1 S100B PFDN4 RPL13A RBMS3 CDKN2D LHFPL2 KYNU HSD17B4 ECPAS LST1 NCF2 FABP5 RPS6 S100A11 NSA2 PSMC3 XPO1 EDEM1 ARID4A LSM14A UBXN2A RBM39 CRISPLD2 ALDH1A2 SNTB1 CBFB MRPL41 ICAM1 VDAC3 GCNT1 CD1C HSH2D KLHL5 PPIB HADHA ARFGEF2 RNF170 IFIH1 DNAJB6 H2AC6 TTBK2 RPS15 SYCE1 RACK1 F13A1 ERICH1 TMED10 PAG1 ST3GAL6 CSNK1G3 ACTB KRTCAP2 ACTG1 YWHAB TLE1 NUTF2 CLIC4 NDUFB10 ZBED5 MED26 DYRK1A COMMD9 IRF8 DOCK8 OTUD4 SAMSN1 CACNB4 RPL26 CTNND1 RNF130 PPDPF RPS19 NR1H2 LMAN2 STXBP2 RICTOR RASSF2 C1orf54 TSPOAP1 ARGLU1 PID1 LRBA CD55 RAB8B SRSF10 SH3BGRL3 RPL28 NCOA3 RGS10 SLC9A8 USP3 RPL32 CHST7 WDFY1 SLC12A6 INPP5F ERCC8 JAK2 TNPO1 TRMT6 ABRAXAS2 UVRAG PIK3R5 GLRX CEBPB IER3 SIL1 CNTRL CNIH4 TOR1AIP2 MSL2 SLC16A3 LY75 FAM117A SPON2 DOCK10 UPF2 TIPARP COX7C ID1 HSPA1B B4GALT1 CNOT9 QPRT HSPA4 CTNNBL1 RPS20 TSPO ARHGAP24 BAG4 CEBPG SAMD9L ABHD17B PMAIP1 AP3B1 EIF2S2 CD163 MON2 SCAMP1 NDUFS3 NEDD9 RPS24 MIS18BP1 GNG7 GGA2 RFLNB SEPTIN11 NAMPT CHCHD10 SREK1 P2RX4 MGAT5 STAU1 RTRAF CDC42EP4 GABRA4 TBC1D5 RIPOR2 R3HDM2 FNDC3B UBE2G2 PLCB1 SEPTIN6 CSTB LDLRAD3 RBM22 TMEM156 PLCB2 CRIP1 FAM13B BMP2K SP110 RPL37A IL1RAP CHMP1B KDM2B TBCE TNNT1 TSC22D3 FHIT MMP19 FCGR2A APOC2 MT1F CKLF SNX5 REL RUNX2 CD83 PRKCH NMRAL1 NDE1 EPB41L2 PTPRE MBP ANKRD33B SLC39A10 JOSD1 CD1E FN1 ALKBH7 H1-10 RPL12 DUSP10 AP1S2 GAPDH SH3KBP1 RPL23 TTC28 UBTD2 HDIP1 ABR DEK CHPT1 CMSS1 CHORDC1 UQCRC2 CAST MTDH SF3A1 NCOA4 NDUFA1 ETF1 CPEB3 PPP1R7 IL1B RBM27 H3C10 WTAP RPL41 C21orf91 BAZ1A AFF4 PIWIL4 ARID4B PLXNC1 IRF2BP2 TSHZ2 PLEKHG2 MORC3 MTSS1 ACTR2 CHMP4B BCL6 CDC42SE1 ISCA1 IGFBP7 TNRC18 COTL1 ARID5A PRNP LSM10 RPLP1 CUL1 AQP9 IMMP2L KLF6 NME2 CHURC1 S100A9 CIITA IL10RB B4GALT5 ZNF66 MCEMP1 SLC22A4 DNTTIP2 SIRPD MAML3 FNBP1 PTPN2 NDUFAB1 H2AC13 RPS15A KDM5A LDHB ACKR3 ZNF487 RAB22A H2BC21 NAA38 PTGES2 TMEM123 YIPF3 RUNX1 PRELID3B PSMB6 DOCK11 TLE4 ZDHHC2 TRA2B FOXN2 ADGRE5 RPL3 UQCR10 IFNAR2 RNF168 DHRSX TLCD5 DNAJB1 RETN DISC1 ANTXR2 PDK4 ARL8B RPL5 RTN1 PPP1R12C RUBCNL SLC44A1 TPST1 ACSL5 TAGAP RUNX3 MPZL3 SUPT7L CDYL2 SQSTM1 LAPTM5 HLA-DQB1 KBTBD8 DNMBP DDX21 DHX29 PAIP2 SNX18 SQLE SKP1 TREM1 PTPRC AHNAK GAB2 TPMT UPK3A OAZ1 HSPD1 NOCT CLEC4E MT-ND1 CXCL8 ZC3HAV1 ANXA1 MFGE8 NFKBIA HECW2 PDLIM1 SRP19 TAOK3 SNAP23 EIF2B3 RPS16 BTF3 BIN3 ATP5PD CNST ATP5MJ IER5 LMAN1 ZEB1 ORMDL1 PHLPP1 NCAM1 ELMO1 SERPINB1 ANKRD28 LTBR STK10 TNF LRRC75A TNFRSF10B SLC20A1 TICAM1 CTSB MAP2K3 STX11 NLK ERBIN MRPS24 BTBD9 ZNF260 C19orf38 SDC4 MBOAT7 CDK14 WBP4 RPL22 ABHD3 TAF5L BTD APC FILIP1L HDAC9 ZNF808 NAALADL2 PHTF1 MAFB DDX39A THUMPD1 UTRN IL1R2 ITGAL ATP5PB MS4A6A SLC31A2 H2AC8 PTPRG PANK3 TET2 IL4I1 ADGRL2 CRY1 HNRNPU DNAJC5 TRAPPC9 SAMHD1 RPL27 CUBN LRRK2 TBC1D2 ATF3 MT-ND4L ETS2 TRADD ANKRD36C FRMD4B S100A10 AAK1 SLC25A5 CDK6 BABAM2 ETV6 EREG TUT7 NPC2 MT-CO2 CEACAM21 TCF25 ROMO1 H2BC5 FAU COXFA4 ATP5F1C RIPK2 FAM13A MRPS28 TFEB MARCHF6 SDC2 C5AR2 PELI1 GLT1D1 FCN1 AKAP9 ADCY9 EEF1A1 EMILIN2 EZH2 CPEB4 FPR1 WDR74 EIF3K RBPJ AGPAT3 PLAGL2 NDUFA6 ATP2B1 SELL SNX29 CRYBG3 ZBTB20 ZEB2 TENT2 SH3BP2 ATP5F1D VIRMA ACTR3 TFRC HNRNPLL RAB20 CA5B GARRE1 KCNE1 EHD4 SMG6 SDHB GAS7 NDUFB5 FLOT1 NCOA7 SLC8A1 PTK2 AKAP13 S100A4 TRIM24 SULF2 DYNC1I1 H1-4 SNRPB TADA2A LUZP1 MT1X EIF1 LSP1 CELF1 FBXO34 BATF3 TGFBI RARS2 APPL1 CYC1 MBNL1 IFI44 RPS17 PRMT2 RPS2 PLAAT3 CD74 ZBTB21 ICAM3 BTG3 CACNA2D4 CSTA GPCPD1 ARF4 FOXP2 LCP2 MTAP BCL3 CPSF2 DENND1A PPP1R16B GSTM3 CRY2 CCDC69 GABARAPL2 GLG1 SNRPF DNM3 MAML1 RPS13 GPR160 ARRDC3 CD58 RPL15 NXT1 POLR1D TACC1 VTI1A FAS PRPS2 TMEM230 PWP1 RPL8 SLC36A4 DDX24 RRN3 HLA-DQA1 PKIB LRRTM4 PSMA7 DAAM1 GM2A IKZF1 RASSF5 HSPA8 RPSA MCTP1 ZNF217 LILRB2 RPL36A FCER1G SCAND1 ABCA6 HERC1 RPL4 LGALS3 DNAJA1 SARAF HLA-DRB1 HUWE1 C1QB IFRD1 S100A6 DCBLD1 USP25 CRK ATP5F1E RPS28 DDT NDUFA12 PPIG VCAN PRKACB TRPS1 PRELID1 CFL2 TUFM TBC1D12 SFMBT2 IL18 CASP3 ANKRD12 TNFAIP3 KIF2A ZFAND3 ATP5F1A TKT ZNF721 RBM3 MET XRN2 COPS8 PHACTR4 PAN3 RPS10 ZNF254 CD14 SUB1 DIP2A SLC35H1 ZNF714 CXXC5 CCND3 SDR42E2 IST1 TRIO C1QBP TUBA1C ALDH16A1 CMTM6 TEX15 DDX3Y NKRF FBXW11 FRY H3-3B ENTPD1 IRAG2 SLC7A7 C8orf82 C1QA NFATC2 ITGAX ARHGEF12 ATP10A NKTR DHRS3 HAVCR2 CNOT6L TASL NOP58 PRKCB SLC24A4 NCOA6 CYP27A1 CDC37 TCF7L2 MRPL21 SPRY2 RAB5IF NUDT21 SLC25A3 FDFT1 TXN2 CPVL CTNNB1 UBE2V1 RPLP0 ZNF737 UQCRC1 S100A8 COX5B MT-ND3 MS4A7 HCK H1-0 TLR2 RSL24D1 H2AC11 FOXO1 SUMF1 CRYBG1 EIF6 RPS25 RPAIN RGS18 FBL CYTH1 IFI30 ZNF804A OSER1 COPS5 EIF3L PDE4B IGBP1 SNX2 MGAT1 RANBP9 NACA CCSER1 ZMAT2 THBS1 JUNB MYO1E B3GNT2 TBC1D22A ALOX15B SIMC1 PSMB2 PIK3R1 HIPK1 RB1CC1 PSAP PALM2AKAP2 IFFO2 LRRK1 HLA-DMA CLIC2 ABI1 MRPL22 TRAPPC10 RNF114 PHB2 ZNF326 ASAH1 TTC3 ERGIC1 SEC24A ARPC5 TBC1D32 SLC25A6 PPP6R1 EEF2 UQCRH COX6C ARL4A UTF1 ATXN1 RNASE6 RAD51B ELF1 RPLP2 RPL36 CSGALNACT2 ITGB2 TRA2A GNAS CAMLG VPS13B HSPB1 UBE2S ATP6V0E1 RPL39 C19orf25 MT-ND4 UBE2D1 ATP5ME HMGXB3 LRRFIP1 PTGER4 PPP1R15A ACBD5 NDUFB8 ADK SDCBP RPS6KC1 MT-ND2 HSP90AB1 ATF7IP KLF2 DCP2 MGST3 JAML SUSD1 UBR3 C5AR1 TMEM170B TMEM131L TARS1 BTBD1 RPL31 CCL5 DBI CTSZ PLBD1 BCL2 SOX4 CPNE3 BCO2 LRMDA AHR FBXO32 JMY LARS1 DHRS9 PPP3CB PRKCD HEATR5B COX5A SLC11A1 NDUFB1 HLCS PLEC RAB11FIP1 RPL11 CDKN2B MAN1A1 NCOA1 HNRNPM HIVEP3 RNF216 DDX3X HIP1 FBXO33 EEF1D MTREX HIGD2A LFNG SVIL ZNF274 TMLHE RXFP1 ALDH9A1 STK3 TIAM1 KCNK6 SMIM26 BASP1 MOB3A HNRNPA1 LILRA5 USP45 CHD6 STAG1 STK38L RPL18 NDUFS7 GDI2 PTEN GPR183 FOXO3 NFKBID IREB2 SSBP2 LMNA PTTG1IP RPS4Y1 NIPBL RPL10A ATG5 NDUFB9 ZNF587B WASHC2A UBAC2 SPI1 HMGB2 PHF20 PDIA6 MFSD1 MT-ATP6 GID8 SELENOT LPXN CCT3 DBNDD2 HM13 SNRPB2 TMSB4X WDFY4 NDUFA2 FOSB MYCBP2 ZFYVE16 SINHCAF CTH CDC42 SMAP2 RPL30 OGFR FAM3C RRM2B EBNA1BP2 SIPA1L1 RAB11A LYST
